Source: Rummagene, which extracts columns of genes from supplementary tables. Genes are given as human symbols even where the study used another organism, and not in the table's order.

Genes (9): EPCAM, MLH1, MLH3, MSH2, MSH3, MSH6, NTHL1, PMS1, PMS2
Column: 13053_2015_Article_39.nxml--Sample
Caption: NGS were also found at Sanger sequencing (Table 1). However, the HNPCC7 proband c.840_841delAT (p.L**2**)  Mutation detection with Next-Generation and Sanger sequencingSolvedAPCMUTYHMHL1MSH2MSH6Total

Genes (5): APC, MLH1, MSH2, MSH6, MUTYH
Column: 13053_2015_39_MOESM2_ESM.docx-0-GENE

Paper: PMC4546256
